Paper: PMC12375524
Gene lists read by software from the paper's tables and supplementary files (Rummagene). Names were converted to human gene symbols, whatever the organism studied; row order is not kept.

Column: 12672_2025_3456_MOESM8_ESM.xlsx-Tables_S1-Tables_S1_The_list_of_PANoptosis-related_genes
Genes (66): TLR3 CD14 LY96 CHMP4A TNF IL1A ELANE GSDMD APAF1 FAS CASP7 TFDP1 CRADD TICAM1 RIPK3 GSDME CASP3 BMF CASP8 DFFB E2F1 IRF2 CHMP2A HMGB1 IL1B UACA CHMP2B TRAF2 YWHAE GZMB CHMP6 UNC5B AKT3 CASP6 IGF1 CYCS TP73 CHMP4C CASP5 IRF1 BNIP3L BAX CHMP7 DFFA BAK1 BOK CHUK CHMP3 CHMP4B HMGB2 PPP3R1 CASP10 TNFRSF1A RIPK1 CASP2 IL18 CASP4 FASLG AIFM1 TP63 APPL1 FADD TNFSF10 CASP1 YWHAG MLKL
